Source: Rummagene, which extracts columns of genes from supplementary tables. Genes are given as human symbols even where the study used another organism, and not in the table's order.

Genes (8): ALDH2 ADH7 ADH4 ALDH1A1 ADH1C ADH1B ALDH1B1 ADH5
Column: ACER-45-2090-s001.docx-2-Gene
Caption: mothers and 75,200 fathers (Magnus et al., 2016). More details are shown in the **Supplementary Material**  Supplementary Material  Click here for additional data file

Paper: PMC9293034
